Paper: PMC12863161
Source: Rummagene, which extracts columns of genes from supplementary tables. Genes are given as human symbols even where the study used another organism, and not in the table's order.

Column: peerj-14-20701-s006.docx-0-Gene
Genes (5): F13A1, RELA, IRS2, YWHAZ, B2M

Column: peerj-14-20701-s007.csv--Gene_Symbol
Genes (6): RPL13A, ACTB, B2M, TBP, GAPDH, YWHAZ

Column: peerj-14-20701-s008.csv--74_gene_id
Genes (74): APOE, SLC6A8, HSD11B1, HLA-B, CYBA, HBB, GRIA2, GBE1, ETFDH, RARA, HSPA1A, GLB1, IRS2, PDHB, CD14, MYC, ZMPSTE24, TF, LMNA, APP, PFKP, PFKFB3, SLC2A3, HLA-DRB1, MAOA, TYMS, GCH1, NCOR2, PTGS2, DRD4, PRDX2, ENO2, COL1A1, ETFA, TIMP3, PDK4, CTH, SDC1, LIPA, HLA-DQB1, ODC1, BMP2, TNFRSF11B, VAMP2, CTSB, GAMT, FADD, MMP1, ALOX5, THBS1, ABCA1, RPS6KB1, FUCA1, SLC7A8, CHST6, CREB1, CREBBP, SLC5A6, ALPP, LGALS1, MCCC1, TGFBI, MTHFD2, JUN, IL10, TIMP1, BAX, HSPD1, F13A1, GNRH1, RELA, MMP9, SLC3A2, UROS

Column: peerj-14-20701-s008.csv--22_gene_id
Genes (22): SLC3A2, CTH, BMP2, IRS2, CHST6, SDC1, MMP9, PDK4, RELA, LGALS1, ENO2, CYBA, UROS, PFKFB3, TNFRSF11B, IL10, COL1A1, F13A1, VAMP2, GAMT, CTSB, GLB1
